Gene lists read by software from the paper's tables and supplementary files (Rummagene). Names were converted to human gene symbols, whatever the organism studied; row order is not kept.

Genes (6): ATF4 EIF2S1 EIF2AK3 GAPDH DDIT3 USP14
Column: v1.xml-Table_1-Gene

Paper: PMC13667373
